Paper: PMC9499590
Gene lists read by software from the paper's tables and supplementary files (Rummagene). Names were converted to human gene symbols, whatever the organism studied; row order is not kept.

Column: pnas.202200252.nxml--Gene_name
Genes (48): ADAM10, ADAM9, ADAMTS1, ANGPT1, ANGPTL2, ANXA1, ANXA11, ANXA2, ANXA5, ANXA6, CD44, CD63, CD81, CD9, DCN, FLOT2, GJA1, IGF2, IGFBP1, IGFBP3, IGFBP5, IGFBP7, ITGA1, ITGA2, ITGA6, ITGAV, ITGB1, LOXL2, MFGE8, MMP2, PDCD6IP, PKM, RAB10, RAB1A, RAB5C, RAB6A, RAB7A, RAC1, RAP1B, RHOA, SDC2, SDCBP, SLC1A5, SLC2A1, TGFB1, TGFBI, TIMP1, TIMP2
